Paper: PMC8081877
Gene lists read by software from the paper's tables and supplementary files (Rummagene). Names were converted to human gene symbols, whatever the organism studied; row order is not kept.

Column: mmc1.docx-0-Primers_for_real-time_PCR; mmc1.docx-0-Primers_for_real-time_PCR_1
Genes (6): PTGS2, CTH, MPST, SLC7A11, CBS, GAPDH
